Paper: PMC12631909
Gene lists read by software from the paper's tables and supplementary files (Rummagene). Names were converted to human gene symbols, whatever the organism studied; row order is not kept.

Column: ADVS-12-e10662-s001.pdf-3-USP20
Genes (5): CD80, MRC1, CD86, MAP2K7, CD163
